Paper: PMC11761945
Source: Rummagene, which extracts columns of genes from supplementary tables. Genes are given as human symbols even where the study used another organism, and not in the table's order.

Column: antioxidants-14-00018.nxml-Table_1-Unnamed_0
Genes (6): CAT GAPDH NCOA3 NQO1 SOD1 TFAM
